Source: Rummagene, which extracts columns of genes from supplementary tables. Genes are given as human symbols even where the study used another organism, and not in the table's order.

Genes (1277): EMILIN2, SEC11A, FRMD1, CBX7, TTBK2, CEMIP2, INSR, MAP1LC3C, CST6, CAT, CSN3, QKI, SOD3, PPP1R3E, FMO2, TNIK, FKBP4, CACNG4, AQP7, ADAMTS17, MUC5B, CLEC5A, BMP2, CRTAP, TSC22D1, FAM209B, SPTBN1, SLC24A2, DLGAP1, VLDLR, CPA2, LCE1B, INPP5K, ATP1A1, CRELD2, NUCB2, TCEA3, LRRC15, KCNE3, DUSP28, GLRX, CAPN8, MYPN, ZBTB20, MNAT1, ANKRD50, CDKN2C, SLC16A7, LRP1B, LCA5L, CILP, SLC33A2, SPRR2F, AOX1, RNASE2, DZIP1, STX19, DNAJA1, SLC19A3, KRT8, PIK3R2, MCM2, IDH2, CXCL12, TFAP2A, CCDC126, NREP, DENND1B, ERI1, GREB1L, NMT2, FAM110C, CISH, JADE1, ITFG2, IGFL1, RHBDL2, IGSF22, LDLRAD4, CLN3, XG, CCN4, H2AC18, INMT, EFEMP1, SORD, EGLN3, TOP1MT, GRIN2C, LAMC1, ASPHD2, KCNB1, CLEC3A, PTGER3, EXOC3, ANTXR1, TCF12, STAT6, MUC1, MFGE8, ARL4A, PBOV1, NKX3-1, CYP46A1, ADAM12, FBLN2, SMAD6, ZNF544, TPMT, SF3B2, PRSS23, KRT18, HOMEZ, SCT, HMGB1, TMEM37, CHD1, UNC5A, ALAD, NUP107, F8, TRIOBP, PLXNA4, ANOS1, PIGU, STS, MUC4, TERF1, TNXB, ABCB5, PITX1, DBF4, SLC44A1, ATP1B1, AADAC, MSL1, RNASE4, ST18, KLHL31, TPRN, ZNF814, AMH, RBMS3, HCAR2, ADAMTS2, KLHL18, H4C12, TRIM62, LSM4, VIT, DHODH, GYS2, PKHD1L1, MPRIP, LOXL4, CDH20, VAV3, ZNF385B, FLI1, PHLDB1, GPD1, CXCL10, CLPSL1, FOXO4, SORL1, IRS2, FANCF, PIN4, TPRG1, ARHGAP25, CYP4Z1, TLCD4, HSD17B7, CNRIP1, SLC25A19, ADH1C, TRAPPC10, PDLIM7, LRR1, KCNA5, ANGPTL5, ITGA1, ARHGEF25, CABP5, PRDX3, HNMT, MMP1, FZD5, ATOH8, FAM135B, PATE2, LMLN, GDA, AARD, NRN1, FANCE, CKS2, GARIN2, GPR160, DEFB124, CCDC138, SERPINA3, ZNF280B, XTBD1, INSM1, PLXNB1, DCTN3, CCL11, PCK1, BST1, CLMP, CFLAR, TPH1, TGFB3, NAT1, NDP, CDCP1, FOXO6, BCL11A, MMP19, DNAJC22, SAV1, GBE1, UNC80, BMP5, BHLHE40, DCAF10, SERPINE1, PCP2, ACE, KISS1R, HSPB2, FLYWCH1, RNF103, LRRN1, EEPD1, ABCD2, B3GALNT2, ANKRD9, HYAL2, ELP2, IRX2, GIMAP1, OCIAD1, AVPI1, TAOK2, PHF24, SUN1, GPR158, MVD, LETMD1, C3, TRIB2, USP53, LAMA4, NLK, AKR7A3, CNTNAP3B, ILDR1, GPRC5C, CLTCL1, ATG16L1, NEURL1, SDS, COL11A1, SRRM4, MLPH, AAGAB, IRAG2, MESP1, EPPK1, DPT, NR1D1, PHOX2B, SH3KBP1, COX19, GPM6B, KCTD1, PPP1R14A, BUB1B, DCAF17, TCEAL3, ZNF483, NPR1, AP1G2, SOST, SPON2, CES1, TTI2, THAP3, DOCK5, FBXW4, PGS1, SAR1A, NUP88, RUNDC1, SHE, MAML2, ASCL2, ADAMTS16, SAA2, H4C2, MSR1, GPD2, BCCIP, MYO5B, UBIAD1, NUP210, SLC22A3, SLC25A15, GFAP, TRDN, GPR20, REM1, DSP, SCAI, SHB, TMTC4, METTL1, RUNX1, ZBTB16, PHYHIP, GBP5, TMEM170B, NPIPA5, SYN3, TSPAN6, SCUBE3, VKORC1L1, CCNL2, ELOVL2, GRHL2, ATP11A, BTNL9, MOB2, CSN2, TPBG, NPIPA7, GATA3, ATP6V1G1, SYNPO2, IER5L, CDS2, CD38, UGCG, WFDC9, CA12, SGK2, HECW1, HTRA3, KPNA7, TTPA, DUSP5, PGM2, FMNL2, DCLK1, SLC25A35, EVL, ETHE1, KLB, ERBB3, AK3, SVIP, PRDX6, CD2BP2, CST9, PFKFB3, ZNF16, PID1, TMEM89, FSIP1, ANGPTL1, GPRC5A, SYT12, TM4SF4, DYNLT3, NOS1AP, CLASP1, ME1, H2BC9, MEX3C, EDN2, FOXO1, NEIL3, ELF3, NMUR1, SLC14A2, AMY2B, DDR2, RAP1A, PPP1R3G, HAND2, CASZ1, PECR, MINDY3, ESYT3, RUNX1T1, ADCY1, ZNF133, ZNF703, COX11, OLR1, SLC22A15, TMEM243, PARD6B, FRAS1, WNT4, HDAC6, PODNL1, PLEKHM3, TRAF2, TIE1, HOXB5, ZNRF2, CDC50B, ITIH5, KARS1, C4A, IL11, CLEC18B, ZNF101, SIPA1L3, TFAP2B, EIF5, AMY1A, AMMECR1, AFTPH, AMY1C, FOXN3, NGLY1, PPP4R4, CCDC152, GSTK1, NECTIN4, MREG, TTC6, TRIM14, TFAP2D, KCNK6, ZNF43, SRPRB, GDF5, ZNF236, TP53RK, ETFB, SAPCD2, COX14, TCOF1, SHROOM1, INHBA, PRELID2, ART4, PABIR2, TSPAN3, PECAM1, VWA2, NCBP2, PTPRS, GIMAP7, KIF4A, MYH7, PNPLA2, KMT2E, SNCG, THBS1, ANXA1, PARVB, SH3BGRL, SKAP1, PRRG4, LNX2, CAV1, SP110, PPME1, HCAR3, SLC12A7, CTSD, TNS1, VSIG10, MNS1, CELSR2, H3C7, ADAMTS12, ALCAM, PIGW, COL4A2, CPEB3, MRPL14, NPAS2, KIFC1, UVRAG, ATP5IF1, ECE2, MBOAT2, MISP, PKN2, LPL, GPAM, SRCAP, CTSC, FRMD6, KCNK15, POLR3E, EFCAB12, PREX1, SLC32A1, HAUS8, COL4A1, TRIB3, GRIN3A, CCDC3, CDO1, PEMT, MARCKSL1, H2BC1, LDLRAD3, LUZP2, SLC40A1, WIF1, SPATA2, NR2F6, DMKN, SKA1, ATG13, LRRC26, ZFAND5, EXOSC4, UQCRQ, EBF2, SOX4, CDK5RAP1, ADAM28, DCN, CYP2B6, TMEM132C, CACNA2D1, NCOR1, BORCS8, CAPN13, ST14, ID4, MKRN1, SPICE1, SFXN5, YBX3, ZNF350, PLAC1, ICA1, EGFLAM, ANKRD40, CRHBP, MARVELD2, TMEM179B, VWF, VWA1, EGFL7, SOWAHA, ZNF875, ATP6AP1, MMP10, LARP6, KALRN, WNT10B, KANK3, IKBKE, EPN3, GNAL, BANP, NDN, SYNPO, TIGD2, ZNF85, TMEM26, PLIN1, MSH6, DLC1, POLE, VTI1B, ENAH, LRRN4CL, SPINT2, ELOA, NEK2, AGR3, POLR2F, EZH2, ABCF2, CPED1, GOLM1, TMEM131, GSTP1, APOD, HOXB3, H4C14, SPOPL, LGI1, IRX6, BUB1, TAS1R3, PPP1R1A, OXCT1, ADRB2, TSLIG3B, EEIG1, PRKAR2B, H2BC5, IQGAP3, GARIN6, AQP1, TMEM165, TUBA3E, SCG2, PTCHD4, NYAP1, F13A1, LEP, EVI5L, BLTP1, RASA3, SGPL1, LHFPL3, MFSD6L, AKR1C1, GNG11, ENSA, BMP6, CYP2A13, HPRT1, CCL21, PPP2CB, XBP1, ATF5, PTH2R, ZG16B, DUSP4, ATAD3C, MXRA5, NPNT, RAB7B, MED15, VWA3B, ITPRID2, VIM, PGA4, GTF3C2, MRPS30, CDS1, NFS1, PKM, USP40, RND2, RASD1, SIX4, CHEK1, ANGPTL2, UBE3C, PDK3, MAN1B1, RTL1, FOXA3, ZNF552, BBOF1, OR2B2, RASSF4, H2AC6, CITED2, RABIF, SLC2A4, HRCT1, AKAP12, MMP13, ENPP5, TIFA, EPB41L4B, SPINT1, MAPKBP1, SHISA2, HACD3, ASPA, EGFR, PLEKHD1, ANAPC1, CST9L, IGSF10, MAF, APCDD1, OR2B6, ADH1B, PPP2R2C, FGFBP2, PPIL3, DCDC1, RPL6, ERICH1, SLC9D1, H1-2, GPC4, RPP30, SEC14L2, FZD4, PYGM, ARHGAP10, PMF1, TSPAN1, DDX11, SMARCC1, ZNF785, AGR2, PRR15, CCL13, PRKN, COX6C, TMTC1, FABP4, CST4, H2AC19, MATN3, PGK2, TMEM140, COL1A1, SCD, CEP170, GARNL3, OTULINL, RNF150, DNAJC12, CYFIP2, CCDC50, PINLYP, ABCC9, MAPKAPK2, INTS10, CD99, HS3ST3B1, RASSF7, FBXO17, CXCR1, TMEM158, PPM1B, TMEM63A, CTSA, CCDC43, EIF4EBP2, ENTPD7, ADTRP, SYNE2, PRXL2A, BTC, JPH1, SPATA24, SIAE, GMIP, CCNDBP1, PDK2, S100P, ITGA7, ANKRD10, SMIM10, GRIA2, GNAZ, GPR143, ECM2, LIFR, SPATA31A1, NIPSNAP1, PRELP, MED16, TENT5C, CAMK2N1, AFF3, PPFIBP1, MTURN, CERKL, PAFAH2, ITSN1, B3GNT7, EIF2AK3, COL27A1, MSI2, COX4I2, ZNF623, CST1, MAMDC2, TRAPPC13, KIF11, AKR1C2, CCDC74B, INPP4B, LAMP5, PAQR7, ACACB, MTSS1, MYL9, ARHGAP32, COL24A1, PIP4K2C, SFN, DOCK1, ELAPOR1, CADM2, TSPAN12, NKAIN3, LIPE, CD34, WDR26, RAB27B, ANO3, TLCD2, MCF2L, HOOK2, GCNA, PAIP1, CST2, EIPR1, SMC6, PPARG, ABRACL, GALNT6, PRKAR1A, PDZD2, ZNF106, MLXIP, CAVIN2, SFRP2, AGPAT5, GPIHBP1, TSPAN13, GALNT7, MYL6, NOD2, PDIA4, ZNF19, AP2A2, CAPS, SYT13, PALM, UBE2S, KCNMA1, TRABD2A, SHROOM3, PTK6, RAD21, FBLN5, TMEM35A, GALNT5, DMGDH, ANXA9, THSD4, TMEM47, LYVE1, PLAAT5, EBF3, PPP1R42, CD52, LMCD1, MMD, LIMS1, LIMS2, CHRDL1, CXCR2, WNK2, PSD4, IZUMO1R, BCL3, TUBA1C, NLGN1, JUN, DAZAP1, EDN1, DNAJC1, CALD1, DISC1, ADAMTS5, PDK4, EVPL, CARD6, H4C11, CFB, KIF26B, ZNF117, NKX1-2, TMT1A, ERVK3-1, GABRD, GNAI1, RORC, NPTX2, HOGA1, MIPEP, LHCGR, ASRGL1, AP1S3, HAMP, FOXA1, PLA2G4A, XRCC2, RDH5, TBX5, CAVIN1, PLAUR, GALNT10, MAP6D1, HPCA, DDX60L, OMA1, FAM89A, SLC16A12, ABCA6, H3C6, SACK1C, CBX4, N4BP3, ZNF493, TOR3A, SOX5, RSPO3, PLAAT1, MYO1A, CABIN1, FREM1, IL33, TNFAIP6, PHF14, CCDC160, CLEC18A, DGAT2, DHX36, ZBTB42, ISOC2, RMI1, MTX1, MACROH2A2, LRP2, SKIL, ESM1, GJA1, ENOSF1, GXYLT2, CAV2, RDH10, GLP2R, FSTL1, PBK, AGMO, SUGP2, RASEF, SYN2, PDE3B, CEACAM6, IL2RA, PIK3R3, ALDH2, ABTB1, POLR3K, LYSMD2, PREX2, GALNT16, HPX, CPA3, CBX3, KLHL30, ECHDC2, GSN, PPP1R3F, SCGB2A2, HSPA12A, SLC16A6, PAPPA2, TXNIP, LIN28B, LNPEP, TFF1, HOXC10, THRSP, MCCC2, FDCSP, PFKFB4, CLU, ZNF124, SYCE3, SSTR3, H2AC25, EIF4ENIF1, URAD, GJC2, EMP2, IGF1, EFNA1, MAGEE2, CADM3, DDX56, H2BC21, EFEMP2, COL6A6, TIMP4, OR1L3, GINS1, CLIP4, SLC39A6, SPECC1L, LSM11, CD209, MAGED2, G0S2, HLF, TF, AKR1C3, GPC3, IFT27, GPLD1, ADORA2B, MYBPC1, SH3BGRL2, LTC4S, PHGR1, SLC44A5, COL1A2, NCKAP5L, PBX1, CACNA1D, RNASEH2C, ARHGAP27, ASF1B, ZNF587B, LILRA4, SHISAL2A, ACADL, SHISA9, ETFA, ITGB2, DUSP15, PPIL4, CORO1C, PNMA6A, COL8A1, PRDM14, YWHAZ, CECR2, ZNF28, EMCN, ANGPT4, MSTN, C4B, USP6NL, KRT19, KLF15, TRPS1, RALGPS2, TFRC, FAM153A, RCC2, KLF7, HERC3, SPR, RNF157, PROKR1, LMOD1, METTL24, EVA1B, TUBA3D, RARA, PPT1, RHOQ, ACVR1C, WNT7B, VCAN, LRATD2, DNAH14, MYO5C, FOS, MAL2, SLC4A8, GPR153, ADAMTS4, COL13A1, MEOX2, CD36, PDE6B, SRP72, RGSL1, VEGFD, DEGS2, GYG2, MYO1D, COL3A1, TTC5, DNLZ, CTXN1, SHISA6, PPP1R3C, TSPO, ROBO2, TBC1D9, TGIF1, ALPK3, ARHGEF10L, OGFRL1, CLEC3B, CD177, FBXL18, DUSP16, EPB41L5, ENTPD5, TWIST2, SASH1, ACSS3, RANBP17, SMYD3, CENPF, TECR, SPATA31A6, CLIC2, ERV3-1, GNPTAB, AMY1B, ROR1, CA4, SERTAD4, RELB, PSEN1, NARF, AKR7L, PCDHB11, PAQR3, FGF14, TANC2, TRPV3, INVS, GINS2, PGR, KCNF1, ASH1L, ITGA11, P2RY14, POSTN, BMPER, ZNF676, HLA-E, IL1R2, SLC31A2, CEP55, DLX2, PLIN2, ACAA2, SUFU, CDC14B, METRN, RASL10B, CCNB1, KBTBD11, USP6, SYTL2, SLCO4A1, SLC37A2, MTARC1, NHERF1, TSPAN7, ASPG, STAB2, NSF, UQCRHL, DHX9, STRADB, CDK4, TRARG1, SEMA3G, FAM234B, MYH1, H2BC18, BMI1, DHRS3, MFAP1, ENTREP2, ARHGEF15, RAB3GAP1, SYT7, SIK2, MRC1, MMP14, SOWAHC, UBALD1, MMP9, KDM4C, NIPSNAP3B, PLEKHA6, ATP1A4, SLC38A1, CD300LG, DPP6, EPAS1, BAHCC1, SYNDIG1, SIAH2, RET, HOPX, MAPK13, DEAF1, ATR, LRG1, EFNA3, MYBL1, NELFA, ATIC, IBSP, GLYAT, PDE11A, EPYC, SIDT1, KCNG4, PSMA1, CIMAP1C, CASQ2, TTC9, ENHO, MMP24OS, LPAR4, CALM1, UTS2, VGLL3, CFD, SLITRK6, KCNJ8, DEF6, CCDC69, LIMD2, PLAAT2, ALDH1A1, TRIP6, SDR16C5, PPL, MATN2, H3C10, FABP7, USP2, PLPP7, EFCAB11, TCN2, ADCY5, PPM1L, DEFB132, SLC25A37, CERCAM, TNMD, EPHA1, ABHD12, CRACR2A, TMEM87B, TRPM3, NUCLEOLIN, INF2, SIX2, CCDC92, B4GALT6, SGCG, PKHD1, NUP62CL, GRK3, RAB31, RPRML, ANKS6, NCALD, PARP3, PALMD, LARP4B, SQLE, RAB3GAP2, VPS35, ADH1A, LUM, NADSYN1, ABCG4, EIF2AK4, ACKR4, LRRFIP2, PLA2G2C, TRIM69, RPS6KB1
Column: 41598_2018_29604_MOESM2_ESM.xlsx-Table_S6-Unnamed_0
Caption: Dataset1

Genes (107): STRADA, BOP1, HOPX, COX19, KIFC1, FAM53C, HNRNPU, ZNF787, NBEAL1, PAQR7, PFN2, NFE2L3, SLC24A4, TMEFF2, ZFYVE16, APOE, NIPAL4, RPL36A, RAD51B, MYH11, CA12, SERPINH1, TRIM9, LRPPRC, GINS1, CADM3, RNF213, TRANK1, CLTCL1, RELB, ITGAL, LGI1, SFXN5, MSH6, BIRC3, AP2A1, CSPP1, HIC1, FLYWCH1, CORO7, HNRNPL, IFT22, RBMX2, CEP112, ZNF483, CD52, LSM11, ESYT3, MKRN1, CATIP, PLXNB1, SREBF1, CEP63, POLE, MYPN, F8, FCN1, TECR, CXCL10, GPR158, FFAR1, SRRM4, NPEPPS, LILRA4, RFX1, ESCO2, EIF2S3B, PTCHD4, LIMD2, SPTBN5, LRRFIP2, ARMC8, YWHAZ, IFNA14, ANKFY1, RNPS1, CA10, GPR153, ZNF19, MUC4, CXCL13, EVI5L, UQCRHL, ASPG, SLC44A1, NINJ1, CA6, NUP88, TYMP, USP53, IL10RA, MTA3, ICA1, PPP1R9B, GGA1, RPS6KB1, CDC14B, PRSS23, KDM4C, BANP, FXYD7, TRPM3, VASP, PPFIBP1, LPAR4, CYP46A1, ADRB1
Column: 41598_2018_29604_MOESM2_ESM.xlsx-Table_S7-Unnamed_0
Caption: Dataset1

Genes (149): SCAF4, FOXA1, STARD5, ACRV1, INVS, ITGAL, PPP1R3C, E2F1, SEC14L2, REEP5, PIK3R1, TMEM26, HOXB5, NPNT, NTNG1, FAM110C, AGR2, CYBRD1, CD2, ARHGAP11A, SEC24D, SCG2, PCDH11X, TIFAB, NUCLEOLIN, ARPC3, AP2B1, ADIPOR2, GBP1, BLTP1, RBM33, RPL41, ARPP19, MRPL48, NKX3-1, SPR, DPY19L2, NEBL, STAP1, ZNF552, GSTT2B, CXCL9, TBC1D9, ZNF350, RET, NEURL1, CXCL10, HMGB1, TRIP13, CCDC160, AZGP1, TMEM92, PAPPA2, TMEM68, CCR7, CXCL11, GINS1, ART4, CTLA4, LIMD2, ABCA12, OAS2, H3C10, CD244, EIF2AK4, FUT7, MCCC2, OCIAD2, FAM171B, PHF3, HPX, MAGED2, MELTF, SERPINA3, AKR7A3, IRX2, GZMA, RANGAP1, TGFB3, ADAMTS15, ZNF519, NDC80, PREX1, HOXB3, ENTPD5, GNL2, ENPP5, SYNGR1, ZNF814, MMP12, MKRN2, TAP1, GBP4, SHROOM3, DCLK1, PLN, ACADSB, XCL2, MT1HL1, XCL1, RALY, F2RL2, RABEP1, SYT13, DCAF10, SLC16A3, SMIM14, ADCY1, CELSR2, PGR, VWA8, KIF16B, LMBR1, ITGA1, MYLIP, MATN3, IKBKB, GRIK3, LARP1B, NUP155, E2F2, KLHL18, THSD4, IL12RB1, FASLG, PHGR1, SQLE, GLRX, GALNT7, UBASH3A, CCPG1, NDP, ZNF91, PRKCB, DDX17, PLA2G2C, SCML4, NPY1R, PLA2G12A, NRIP3, DNAJC12, SHISA8, RCOR2, IFI44L, CHPT1, FOXJ1, SECTM1, FAM234B, LGALS2
Column: 41598_2018_29604_MOESM2_ESM.xlsx-Table_S8-Unnamed_0
Caption: Dataset1

Paper: PMC6079003 (part 3 of 3)
